Paper: PMC9795814
Source: Rummagene, which extracts columns of genes from supplementary tables. Genes are given as human symbols even where the study used another organism, and not in the table's order.

Column: v1.xml-Table_1-Target
Genes (14): CA9, CD276, CD70, EGFR, ERBB2, FOLH1, FSHR, GPC3, ICAM1, KLK2, KLRK1, MUC1, PSCA, ROR1
